Gene lists read by software from the paper's tables and supplementary files (Rummagene). Names were converted to human gene symbols, whatever the organism studied; row order is not kept.

Genes (10): ATG10, ATG5, ATG14, ATG3, ATG101, ATG13, ATG7, ATG2A, PIK3R4, ATG16L1
Column: 12943_2020_Article_1138.nxml--Complex
Caption: In mammal cells, the starvation-induced autophagy is regulated by about **2**  ATG proteins of mammals in the core machinery of autophagosome formationThe ULK kinase core complexATG13RB1CC1/FIP200ATG101The class III PI3K complex IVPS15Beclin1ATG14LThe ATG9A/ATG2-WIPI1/2 trafficking systemWIPI1/2ATG2AThe ATG12-conjugation systemATG7ATG10ATG5ATG16L1The LC3-conjugation systemATG3ATG4A-D

Paper: PMC6975070
